Paper: PMC6389514
Source: Rummagene, which extracts columns of genes from supplementary tables. Genes are given as human symbols even where the study used another organism, and not in the table's order.

Column: expanim-68-035.nxml--Unnamed_0
Caption: without superscript III reagents (RT−). cDNA was performed using the specific primers listed in **Table 1**  Primers used in polymerase chain reaction (PCR) in this studyOCT3/4NANOGSOX-2KLF4hOCT3/4hSOX2hKLF4hc-MycGBX2PAX6PITX2CFTRPECAM1α-actininRYR2GAPDH
Genes (9): CFTR, GAPDH, GBX2, KLF4, NANOG, PAX6, PECAM1, PITX2, RYR2
